Source: Rummagene, which extracts columns of genes from supplementary tables. Genes are given as human symbols even where the study used another organism, and not in the table's order.

Genes (14): PDCD2, PRPF31, RP2, RP9, PRPF3, RHO, IMPDH1, PRPF8, CRB1, RPGR, TULP1, CA4, ABCA4, RP1
Column: mmc6.pdf-0-Unnamed_0

Paper: PMC12143761
